Gene lists read by software from the paper's tables and supplementary files (Rummagene). Names were converted to human gene symbols, whatever the organism studied; row order is not kept.

Genes (5): SOX2 EOMES FGFR1 MIXL1 ISL1
Column: NIHPP2024.07.08.602611V1-supplement-1.pdf-1-Antigen

Paper: PMC11257619
